Paper: PMC6922475 (part 2 of 3)
Source: Rummagene, which extracts columns of genes from supplementary tables. Genes are given as human symbols even where the study used another organism, and not in the table's order.

Column: pcbi.1007543.s002.xlsx-Human_DyanmicPattern_Genes-Peak
Genes (419): RBM12B, NFYB, ZSCAN21, SLC2A1, SALL4, DNM2, MRPS25, PIK3IP1, PCF11, MRPL18, GPATCH2L, DHCR7, MMAB, ACAT2, PRPF31, VPS35, CCT2, SECISBP2, MCAM, COL23A1, ALDH9A1, CFAP210, ZNF45, TSTD2, ING1, LMCD1, IRS4, EBP, IDI1, EWSR1, LIMA1, MAFF, HYOU1, MTRES1, CHMP2A, IP6K2, MVK, DUSP8, TK1, SPAG7, FEM1B, SMIM20, NUDCD3, KIAA0319L, WARS1, COL2A1, ZSCAN12, TXNDC11, SH3BGR, MTHFD2, PRPF38A, ZNF300, NOAZFP, CCN2, LONP1, NINL, PIP4P1, VARS1, TSEN2, TRIML2, LRPAP1, CTSL, RSRP1, FABP7, ACSL3, CCDC9, MYBPC2, GPR176, ITFG2, RIOK2, UBB, ZNF616, GINM1, HSPA5, GLUL, CDK2AP2, EPPK1, COQ7, VWA1, COQ5, UBE2H, PDCD4, FANCI, GDF15, LDLR, DAPK3, ME1, EIF4H, MKRN1, BECN1, TRIM22, PLEKHO2, NDUFA6, ZNF32, ILK, H2AZ2, POLB, ZNF322, NHEJ1, HES6, CTPS1, THAP6, FLNB, TXNIP, TRA2A, CNOT12, PALLD, HSPA2, RHOBTB1, CLIP2, CNN1, ZDHHC20, PIWIL2, LIG3, PHLDA1, MGME1, WDR1, SKA3, ZNF93, IL21R, NEK1, EAPP, PRPF39, C21orf58, LIG1, CFDP1, MAB21L4, MT1X, PLK2, GPR20, CCDC141, SCAND3, ACTC1, FABP3, RECQL, COL4A2, NUCB1, ZNF814, MEPCE, PCYT1B, PPM1B, TRA2B, ELL2, SHMT2, ACTN4, XBP1, JDP2, AKAP17A, FDFT1, ZNF627, AKAP8L, CTCF, ACTA1, NEK2, PNPLA8, SACK1G, EID1, PARP1, ZNF7, DLAT, HENMT1, COL18A1, CEBPG, DIS3L, ARFGAP2, ST6GALNAC6, USP25, DBNL, FLNA, SHPK, HJURP, KPNA2, CHGA, DIABLO, THOC5, MSL1, DNAJB2, PCDH18, CTTNBP2, YARS1, FBRSL1, COL9A2, EXOG, STAMBP, MCL1, SOX9, NFXL1, FERMT2, INHBE, VCP, UBE2O, CSTF2, DCAF11, CSRNP2, APTX, RRP8, MTCL2, ZNF256, FILIP1, CLK1, TIMELESS, DYNLL2, ZNF184, DHPS, TFPT, NUMA1, KCTD18, C1S, MAT2A, TSPYL2, NTPCR, FKBP4, RBM39, IK, EIF2AK3, MVD, CD248, CDC45, SYTL2, HNRNPLL, HERC5, EPC1, MYO1E, TLCD5, C6orf62, ZNF571, FHL2, KMT5B, ZBTB1, HPS6, CBX4, ELOF1, NFX1, CNTROB, AARS1, ARRDC4, ADD2, PDGFA, IMPACT, STK17B, RCAN1, ADM, NEIL2, RCC1L, HSPH1, SAXO6, YJU2, ZFP62, GADD45G, AMOTL2, ZNF615, PDIA6, CCDC102A, KRT19, RFC4, MRPL9, LANCL2, HNRNPAB, BSDC1, UBTF, TMEM132B, TMED1, HMGCR, STAT1, WIPI1, DBN1, THNSL1, AARSD1, GPRASP1, SLC16A9, PCYT2, GPANK1, MYC, CSRP1, VILL, TCEAL5, LCP1, DHDDS, PHACTR4, PSPC1, KRABD5, NAGK, ZFP42, PPP1R15A, TNFRSF12A, HAUS8, STARD10, CEMIP, ZNF23, HSPA1A, HNRNPH2, DNMT3A, CDC6, KDM4A, ATXN10, ZNF777, RBM14-RBM4, TADA2A, ZNF226, CALR, VCL, SNX17, NEFH, HSP90AA1, ANAPC15, TRMT1L, CAPZB, DGCR8, HSPA1B, SLC25A25, ZNF823, ZBTB17, ZFP28, VASP, TUBE1, JAKMIP2, PPP4R1, UNC13B, TRIM11, RNF216, WNT5B, MCM6, SPOUT1, VLDLR, LENG1, ZNF239, BUD13, RSRC2, STK33, PBXIP1, THBS4, ACSS2, BRD2, ZC3H4, EIF4A2, CCPG1, MLH3, RNF20, TELO2, ZNF189, RCCD1, SKA2, PNMA1, HACL2, RASA4, ZNF16, RIPOR2, MAP1A, PRSS23, CNDP2, PLAU, POLR3D, MFAP1, SERPINE1, NUDT15, ELN, ARHGAP9, HSP90AB1, COL1A2, ATR, SNX8, HSPA8, BCL2L13, SSRP1, ZNF181, PANK1, SLC2A6, UBC, TAF1, CCN1, SLC3A2, BEX5, TNRC18, PGRMC1, GOLPH3L, POLDIP3, EPM2A, JUN, ZNF649, SQSTM1, HEXIM1, THBS1, ANKRD1, TCEAL3, ATF4, HMGB2, CNN3, BEX3, ACTN1, CDKN2B, ZSCAN26, USP11, ZNF211, PLA2G3, ARGLU1, MCM7, TIMM13, ZSCAN10, U2AF2, NFE2L1, TENT5B, EFNB1, PCK2, RGS2, POC5, ZNF165, CCDC117, RECQL5, GTF2A1, RPS3, ALKBH2, PRPF40B, FDPS, CSRP2, ZNF79, ZNF623, RIOK3, EPHB6, IRF2BP2

Column: pcbi.1007543.s002.xlsx-Human_DyanmicPattern_Genes-Dip; pcbi.1007543.s002.xlsx-Human_DyanmicPattern_Genes-DelayDown
Genes (546): CCNI, PDE7A, KCNK5, CAMK2D, ZNF148, POLR3G, GTSE1, DENND5B, TFRC, GLMP, IGSF21, RAB11FIP2, NPHP3, TCAIM, WDCP, MIPOL1, SMIM15, OLFM1, SRPK2, UBA6, SHISA5, XPOT, NSUN2, XPR1, RSKR, PSAT1, MLLT1, MEX3A, ID1, SSR3, E2F5, SULF2, COX10, ICMT, DPAGT1, RGS5, ZC3H11A, SLC7A6, NEDD4, CNOT10, CTSC, ETV1, ECT2, TRDN, RTKN2, ZNF654, TENM1, ACTR1A, GYS1, GLS, ZDHHC3, BTBD1, CBLB, HCN1, GNG12, EDA, RPS23, ZNF493, OGT, DGCR2, PDE3B, PSMB2, TUBGCP4, VEZF1, ELF1, RAB6A, TAB2, SLC1A5, GNPNAT1, RUBCNL, NDOR1, SACK1F, SUMO2, CNOT7, SLC39A10, MAP3K20, RAPGEF1, RPGRIP1L, USP37, PPM1F, RAC1, KRTCAP2, MAST3, SLC39A14, RAD23B, PRP4K, ETS1, SNRPB2, RNF220, LMBR1, TBC1D24, BCL2L2-PABPN1, TDG, ESRP1, KDSR, CDCA3, LRRC40, MAMDC2, NLGN4X, RNF145, MTM1, CCDC126, RPL39, MAP4K3, AP3S1, SPPL2A, MFHAS1, TBX4, WDR77, NAA16, CDKAL1, CSNK2B, TRAPPC8, SLC1A1, VTA1, INSM1, MCMBP, NRARP, CNIH1, MRPL35, ZSWIM1, GULP1, TLR3, OCIAD1, DCPH1, LGR4, THADA, CERS4, ZFP36L2, HAUS6, CSE1L, RPL23, TOR1A, PROSER2, DAPK1, PIAS3, MYLIP, XPO7, SPATC1L, SCAP, NECTIN3, ARRB2, MYPOP, P2RY1, POLE2, SLC25A24, LRRC17, TRIM65, UXS1, LRCH2, MBD6, ANGEL1, ETS2, PAICS, ADCY9, SPIRE1, PSMA1, QSOX2, RBM47, CPT1A, STAT3, RPS6KA6, BAG4, TMEM69, SH3BP5, STT3B, TRIM59, HECTD2, S100A11, KIF2A, PRKCI, RALGDS, VANGL1, UBE2C, C12orf75, TRAF7, GLO1, ALCAM, CNOT2, CAV2, TOP3B, GIT1, SH3PXD2B, TIMCC, GPI, AURKA, ZFAND3, BCOR, MB21D2, RINT1, GPC4, FTH1, PDE9A, OPA1, CALM1, HP1BP3, BRI3, NEK6, FIRRM, B3GAT1, WASHC4, DDX21, SFXN1, PLS1, KIF26A, XPNPEP3, ALG8, SPAST, ERGIC1, PRIMA1, PAPOLA, THBS2, PDE4B, TRAM1, CIP2A, MMACHC, NAA25, POU3F1, MET, CHRNA5, EIF3E, TSPAN11, GOLM2, MARS2, AGPS, LRFN5, AGFG1, AIDA, LDAF1, CASD1, ACBD5, RACK1, SIAH2, KCNN2, ATP1B3, ZMPSTE24, GSR, CHST14, NLGN1, ATP1A2, VIPR1, NOVA1, TSPAN14, AK4, ROR1, GPR107, ETV6, RPL28, RBM15B, IGSF3, USO1, EXTL2, TGFBR2, COPS2, FOXD3, RELL1, AMMECR1, BLCAP, UBE2D3, PPM1H, WDR45B, MRPS16, NANOG, ERO1A, PPP1R16B, ATXN7L1, MPC2, PPP2R5E, ARF4, PPHLN1, SEC11A, SCAMP5, MCFD2, VAMP3, PLPPR5, CD24, ANKRD10, ARSK, GJA1, GUCY1A2, UBE2G2, PLP1, COX6A1, SLC33A1, NPTN, PTCD3, SNX6, UBE3C, CD2AP, CIPC, TCF3, ITPR3, SUPT20H, MTDH, TTC39C, EIF3J, F8A1, BZW1, METTL8, PPP1R3B, MAL2, CD46, RPRD1A, SMNDC1, ZHX2, NT5C2, TBC1D22B, MAX, RMND5A, SAV1, MRPL19, SACS, TOMM70, PKIB, HMGN3, CMKLR2, LRAT, AFP, NDC1, DNM1L, UTP4, MBP, ARFIP1, FKBP14, KHDRBS1, STAC, EXOC6, INPP5A, HSF2, DPP9, PIGU, ARL15, ITM2B, SEC24D, LETMD1, RPS28, AFF2, SLC29A1, ORAI2, TMEM209, RNF11, ERVMER34-1, CAV1, CEP57, PPP3CB, PYCR2, IPO5, GAS2L1, SNRPE, HS2ST1, ITGAV, ZNF598, NUP85, MARK4, GNAZ, SLC6A6, USP32, ARSB, ORMDL2, HINT1, ADCY8, RIMS2, CDK14, YTHDF2, DPP4, KIF18B, GFPT1, ANOS1, ZDHHC17, UNC119B, SLC25A17, ATP13A1, XPO1, DDX17, NRP1, SMAD7, UBE2G1, PGAM5, SHLD2, MAU2, NAIP, LEMD2, CSNK1G3, P4HA1, TMEM120B, SYT1, TM9SF2, VDAC1, COX5A, TROAP, LRFN4, PHLDB2, HMX2, NUDCD1, GRB10, NOL11, UBE2R2, USP44, N4BP1, FRMD6, RPS27, B3GNT7, SEC31A, EIF1B, PRKACB, ADGRG5, MAD2L1, NUP133, NEBL, CYCS, LSM5, GFRA1, VPS26C, MACIR, MARCKS, DNER, WDR44, TMEM201, GNB1, ZDHHC2, CDC20, UBE2V1, SGTA, KIF3B, CKLF, ERRFI1, RAB3D, SPP1, DCUN1D1, SLC38A2, PPP1CC, UST, C2orf69, RBPMS, PDPN, ZNF207, MARK2, SUN1, TMX1, MMADHC, COQ2, GCA, JPT1, GINS1, TTI1, IFITM3, ZNF117, PIK3AP1, CDCA7, CAPN15, SMC5, TMEM63A, IRS1, ADCY3, TRIM6, XPO6, EIF2A, PCGF5, RHOG, NUDT7, COL12A1, ZNF860, ABCE1, NLGN4Y, GSKIP, IPO11, BTRC, EXOSC10, SFTPB, METTL22, JAG2, FZD5, MFAP3L, DDI2, UBE2J2, TUBA1C, GOSR2, CAND1, SLC39A8, UBE2D2, SSU72, BCL11A, S1PR2, ALG1, RSU1, MTPAP, PCNP, ZWILCH, SFRP2, JAGN1, F2R, BTBD3, ZNF521, CSTPP1, TXLNG, MRPS2, SDAD1, PCGF3, COX5B, ATG12, USP15, VAT1L, PGAP6, DUSP6, DCP1A, PPP3R1, CFL2, UBE2J1, TRIB2, INF2, SREK1IP1, CHKA, PPIP5K2, SGMS1, ETNK1, GABBR1, BKGD, POFUT1, GBP4, TBC1D4, SLC1A3, ADGRL2, VASH2, FCF1, LPAR4, AKAP5, MRPL42, IP6K1, PARD6G, CDC50A, RDX, C1orf226, SYPL1, ATP11C, EFHC1, WAC, STEAP3, ERP44, PTP4A2, POLR2J, REPS1, CDH2, XRCC2, ADAM10, MAF, MTRR

Column: pcbi.1007543.s002.xlsx-Human_DyanmicPattern_Genes-Cyclic
Genes (302): TRAF3, GSE1, GPRC5B, TRIP13, RNASEH2B, SOX11, VDAC2, BUB1, GLS2, CASP3, KLHL24, WNT3, KDM2A, FAM124A, SLC25A29, ATL2, ECI1, FAM219A, FIGNL1, BCL9L, SOCS3, MYBL2, ZMYM1, DMAC2, ZNF397, FBXO17, DGAT2, LARP1, PIK3CD, PRRT2, TRIL, NUP160, ERBB2, LRRC37A, ZNF423, YBX2, FAM89B, GNPTAB, SNAP47, IGSF1, TICRR, RYR2, THRAP3, ZNF134, DDX31, PYCR1, GIGYF1, TYW5, ARMC10, ETV4, ZNF618, RHOT1, CCNT2, LRP12, PSPH, ITFG1, GABPB1, PCDHA11, RFNG, IMP3, TUBB2B, PPIF, RBAK, MYL12A, MAVS, COMMD7, DARS2, CBLN1, CNOT6L, KMT2C, ZC3H7A, CCNB1, ODC1, MOGS, GPX4, BYSL, AIMP2, PRPF38B, E2F7, CLIC1, EEF1AKMT2, ZNF143, ARID4B, GXYLT1, ZNF345, LMAN2L, C12orf43, SLC20A1, KHDC4, SSH2, INTS6, OSMR, ACTL8, U2SURP, BAX, GDF11, BCL7C, KCNK12, MLF1, VPS35L, POLH, E2F8, SATB1, SHB, TBK1, RHPN1, ZMYND11, MIF, TOB1, HLTF, B3GLCT, ERBIN, ZNF260, RARG, ANAPC7, PAWR, TIA1, UHRF1, CTBP2, UHRF2, LOXL3, PRICKLE2, PMS1, MTR, FTO, CADM4, RGMA, STX16, GID8, SRSF5, CDKL5, CDC25C, TKT, FAXC, LDLRAD4, PREB, ATG4D, SEMG1, GAS6, GABRA2, NPRL2, KIAA0232, COL6A3, RBL2, NPHP4, TMEM63C, TOMM40, FAM76A, TAGLN, PIK3R3, TPST1, CCND1, BRIP1, THSD7B, TP53INP1, JAZF1, MIS18A, BTG3, CLPP, PIM3, EXOSC4, CHCHD2, HSD17B7, CENPC, TRIM27, UQCC1, CCDC90B, PIK3R1, ZNF90, CADPS, DCTN2, ZBED8, OXSM, DDX42, IFNAR2, PPP1R10, FAM20C, MON1A, HMOX1, NSDHL, DNAJA1, HMGN5, TUFM, MRPL44, TMEM259, BAMBI, TTK, MFGE8, CTXN1, DNAJB1, PNPT1, MELK, FANCC, RCOR3, DNAJA3, DNAAF11, FURIN, TPD52L2, IER2, MLX, ST14, IGDCC3, PRKCA, MRPS17, SERPINH1, KPNA5, JMJD4, NAMPT, RAVER1, PNMA8A, RAB27A, ZNF606, CLN3, SCHIP1, DNMT3B, ARID4A, DARS1, ZNF543, ANXA3, NPTX2, TLE3, SNU13, TMX3, DEDD, LFNG, ZNF483, KIF22, RGL3, NIT1, AURKB, MALT1, SYT6, FBXW7, SYT15, CCNT1, SULT4A1, CSTF3, PARD3B, CMPK1, BCLAF1, B3GALT6, S100PBP, CAMK1, BRCA2, PROM1, LIN52, NACC2, U2AF1, USP4, PRR5L, CIAO1, TNRC6B, SLC25A44, KATNA1, NDUFB1, FKBPL, ACTR5, CHAMP1, SEMA6A, TMEM178A, ALPK3, SSC4D, TTC38, BANP, SLC25A20, GSTP1, SMARCAL1, SLC16A1, MAP3K1, ARFIP2, BCL2, ZDHHC6, TRAPPC10, AKAP11, CER1, CRLS1, FBXL7, SORBS2, SFT2D3, NHS, STRA6, B3GALT1, ZXDC, GRSF1, SOX21, SDF2L1, GRHL2, ZC3HAV1, FEM1C, AUNIP, SPATS2L, HIP1, RB1, POR, DNLZ, MACO1, ZCCHC8, YWHAH, ZHX3, SCAF8, SNTA1, ZNF202

Column: pcbi.1007543.s002.xlsx-Human_DyanmicPattern_Genes-DelayUp
Genes (99): MED28, LEFTY2, FEZ1, ELP2, CD47, CCNQ, TMEM223, HSD17B14, PIP5K1B, PSMG4, GRTP1, RPRM, HPDL, ATP5MG, SETD3, RPUSD1, PAM16, ADAMTS8, CLGN, EML1, KCNS3, HESX1, BAD, CISD1, AKAP7, PLRG1, BCL2L14, KLHDC8B, NFU1, TIMP4, PTPN9, BCHE, OCIAD2, RAB42, SPART, COMMD6, SELENOW, ERC2, LRRC28, NADK, MCM4, HSCB, RAB12, USP21, NTM, KLF15, LEFTY1, CAPZA2, GJA5, ZC2HC1A, ERCC3, UQCRFS1, FNDC4, NENF, RPL4, CACNB3, RIPK2, PPP1R35, CENPU, PIPOX, CMBL, RCN2, GK, THAP11, MCRIP2, PKDCC, LSM10, KIZ, IFI35, C2orf68, DLG3, CD83, ADD3, UBAP1, PARP8, PSMA4, BIRC5, PRXL2C, POSTN, SLC39A1, CAMKK2, CHST9, MREG, CCDC160, PRELID1, TMEM243, KLKB1, TRPC4, TRABD, TMEM177, FAM171A2, TIMM23, NIF3L1, ENTR1, SAPCD2, ARL16, IL13RA1, C8orf34, HTR7

Column: pcbi.1007543.s002.xlsx-Human_DyanmicPattern_Genes-DelayPeak
Genes (98): ZFAND4, CBX8, C7orf25, ZNF554, POMK, C10orf88, NUB1, CNTNAP3B, ZNF182, GALNT17, RASEF, ZNF709, ZNF563, SGK1, GPCPD1, ADH4, KLHL13, IFT140, POLR3GL, PCGF1, LSM14B, ZNF587B, ARRDC3, SRSF6, ZNF442, RPS6KA5, IFRD1, LRRC55, ANKRD35, HERPUD1, FBF1, SAMD1, CLYBL, CHRNA7, INSYN1, CASP7, FAIM, RHOH, DHX35, DDIT3, USP27X, ADARB2, PPP1R9B, ZNF302, STC2, ZNF699, ZNF502, NEFL, PARPBP, ZC3H6, MPG, GNL3, BTG2, GPM6A, PNISR, ZNF791, SUPT16H, EIF2B5, CDKN1A, NSMAF, PPM1M, RDH12, BRD1, ILF3, PLCL2, ACBD4, DENND2B, LHX4, ZNF30, PCDHA10, ZNF92, ATF3, SLC30A2, ZNF582, DDIT4, SCGB3A2, ATXN7L2, MCM2, ZNF365, ZNF17, ARHGEF26, CCNG2, PHTF1, ZKSCAN7, KCNQ2, ZNF428, MAFG, AKR1C3, SRSF7, ATAD2, TSC22D3, KCNAB1, AGO4, EDNRA, CIRBP, FRS3, IVNS1ABP, SLC30A1

Column: pcbi.1007543.s002.xlsx-Human_DyanmicPattern_Genes-DelayDip
Genes (54): LRRC1, PDXP, NUP35, HAS3, REXO1, FBXL18, LRP1, TAF10, KIF21B, TTC3, DOCK11, GFPT2, TMEM108, PPP2R2A, WDR45, HTRA3, ANKLE2, C1orf174, PTDSS2, NNT, DNASE1, AP2A2, KLHDC7A, FIG4, CLASP2, MDH2, NDUFS8, HERC4, PLEKHG3, DESI1, DIAPH3, UBE2Z, SRPK1, ABCC5, MAPK8IP1, TAF5, ZMAT5, OSBPL10, DHX37, WSB1, NIBAN1, PIGT, PPP2R5A, ZRANB2, PEA15, KLF13, CARD8, CABYR, ACTG2, DDX25, PDXK, HS3ST5, TNKS2, MAP2K4

Column: pcbi.1007543.s006.xlsx-Set_i-Unnamed_1
Caption: enriched in neuron differentiation and cell development-related genes (Figure C in S2 Fig & **S5 Table**)  Biological processes enriched in sets of genes from the Human control and Human differentiation experiments as shown and defined in S2 Fig.(XLSX)  Click here for additional data file
Genes (33): UBR1, TAGLN, NSDHL, ACTR2, TPI1, IQSEC2, ACAT2, SKIL, SLC38A2, IDI1, KRT8, RYBP, ARID2, UBN2, REST, NIBAN1, UGT8, FEM1C, POU2F1, WDR1, HP, GLUL, IDH1, XIAP, MDM4, ZBTB8A, FAM168B, GFPT2, MVK, MRPS34, SYNGAP1, AURKB, MYSM1

Column: pcbi.1007543.s006.xlsx-Set_ii-Unnamed_1
Genes (91): VLDLR, RAP2A, DNAAF2, NCKAP1, MYBL2, CCNK, HS2ST1, YWHAH, EIF2AK3, ZNF805, PHLDA3, STMP1, MAFG, ZIC2, SENP6, PTPRZ1, MAP4, COL12A1, ZNHIT6, UNC5D, PLXNA1, SALL1, NANOG, DNMT3B, SLC30A1, BRD1, CASP10, TCF4, PROM1, NACC2, LEFTY2, LRAT, HP, MIGA1, WSB1, MBTD1, WEE1, MAF, AP2A2, TMEM65, API5, DTWD2, MAN2A1, DAPK3, LIMA1, MRPS26, HSPA5, PXN, RBM25, USP5, TNPO1, PRPF39, RHOT1, KRT19, PRPF38B, ARCN1, ETV6, TIAL1, THBS2, STX6, MYO1E, TBL1XR1, TLE3, AP2B1, U2AF2, FKBP8, LPP, USP46, MTHFD2, VEZF1, YARS1, MAD2L2, BLTP2, TEX15, SSR1, TRIM33, ZNF143, CDH2, MOB1B, TM9SF3, AKAP11, ZNF606, KDM2A, GFM2, AMT, NFASC, ERBB2, SRPK1, UNG, MYL12A, CDK17

Column: pcbi.1007543.s006.xlsx-Set_iii-Unnamed_1
Genes (211): SSRP1, BCL2L2-PABPN1, PSPC1, RAB6A, SKP2, COL23A1, PAPOLA, HMGB2, GPI, SH3PXD2B, IGFBP5, ZSCAN10, FIRRM, PDCD4, MAP2, SHMT2, HYOU1, VTA1, SLC3A2, XPO7, MSL1, PIPOX, TRMT1L, DDX17, PTP4A2, OGT, NUCB1, PRKACB, MAP3K1, GIT1, CAND1, FAR1, SIAH2, HSPA1A, TRA2B, MAL2, ZWILCH, MYL6, RASGRF2, RNF145, MAP1A, TIMM23, EWSR1, CHD6, DHX9, NEDD4, PPP3CB, JDP2, LONRF1, IFITM2, ZFP42, CD46, LEMD2, PPP2R5E, TFPT, ARRB2, KCNK5, CD24, NECTIN3, HMMR, GPC4, BEX3, TOR1AIP2, SPPL2A, AARS1, CAV2, TXLNG, UBA6, RBM47, PRKCI, ARHGEF10, UQCRFS1, STAC, SFRP2, PRP4K, ATM, STK17B, P4HA1, DTNA, PPIP5K2, CSE1L, DDAH1, SLC25A24, TRIML2, NUDCD1, LONP1, FTH1, USP44, YES1, SLC33A1, BHLHE40, ADCY9, ATP11C, STT3B, TWSG1, PKDCC, AIDA, MREG, PLEC, PCNP, XPR1, HP, ZIC5, LGR4, EIF4A2, THNSL1, ANXA2, AFP, PPT1, AARSD1, GPANK1, ANKRD10, EPPK1, ECT2, MRPL42, PPP1R15A, GAL, DUSP6, NAA25, VCP, NAA50, LEFTY1, AKAP17A, ZNF322, MARCKS, ZBTB1, MORC2, HINT1, COL1A2, PYCR2, KIF2A, MGA, ITGAV, AZIN1, ARGLU1, RPRD1A, EID1, NAA16, NLGN4Y, GTF2A1, NEK6, TMX1, DENND5B, IGSF21, RPS6KA6, ACSL3, NDC1, PARD3B, XPOT, SULF2, INF2, LUZP1, NFYB, PRPF6, KMT5B, CSTPP1, SLC16A9, RPL10A, MACIR, INSIG1, C2orf69, ABCE1, MEPCE, ZC2HC1A, POLQ, KCNN2, YJU2, GOLPH3L, TIMM13, CIPC, CHSY1, SLC31A1, HJURP, C6orf62, BRD2, RGS5, ALG8, TMEM120B, AURKA, CSRP2, RSRC2, VASH2, SPAG7, RDX, ADAMTS8, POLR2J, RCC1, BAG4, NUMA1, SALL4, PARP1, UBE2G1, UBE2V1, PDHB, EIF2B5, RASSF8, ARFGEF1, TRAM1, IRF2BP2, PNPLA8, COMMD6, COL4A2, BCL11A, AGFG1, NINL, RNF220, CD2AP, APPL1, PDS5A, SSU72, BTBD3

Column: pcbi.1007543.s006.xlsx-Set_iv-Unnamed_1
Genes (221): THOC7, MAEA, RPS3A, DUSP6, POLR3D, NKAPD1, BLVRA, H2AZ1, MAPK6, NFIB, RPL4, TLE3, PSPC1, RNF38, RBM5, USP46, SNRPD2, COX5B, AP4E1, KRT19, EPB41, GLUL, TFPT, PAWR, HMOX2, VANGL2, RPL35, AASS, PNPLA8, CLTA, IMPACT, SYNJ2, SMNDC1, TET3, CDH2, HECTD1, NDUFS6, ELL2, MOB1B, CDC20, RPS16, STC2, GPC4, RYBP, UCHL1, MRPS34, NAA20, MDH2, QSER1, HSPA8, NCBP3, CREB1, CILK1, COX6C, MRPL12, CCDC141, POU2F1, HSPA5, DYRK2, KRAS, GSE1, PAK2, CELSR2, ATAD5, FLOT1, PIK3R1, EEF1G, SPRED1, IFITM2, SMARCC1, YWHAH, USF1, RFC2, ETFB, TKT, RPL14, ELP2, RBM47, TBCB, LRATD2, SNURF, MYL12A, PPA1, APOE, PTP4A1, BCOR, CINP, ACAT2, NAP1L1, TRA2B, OLA1, ANXA5, SLC7A11, SNRPN, APLP2, FIS1, SH2B3, PELI2, RASSF8, VEZF1, CASP2, RUNX1T1, PAN3, CYP20A1, SNRPE, BCL2L2-PABPN1, ZSCAN10, JPT1, XPO7, LMO3, IREB2, RBM27, PSMA6, UBE2K, FTH1, PPM1B, SFRP2, CCDC186, PSMA7, TMX3, EIF4EBP2, FBXO30, KDR, SECISBP2L, SSBP1, LIMS1, FBXW11, NFYA, EIF4A2, COBL, SALL4, HLA-A, ZYG11B, EIPR1, HP, CHSY1, DPM1, MYO1E, SNRNP70, KDM2A, RPS6, EXOSC2, RARS1, MRPS21, CDC50A, ENTPD7, BCL9L, LMAN1, CNN3, NHP2, CCDC6, IK, SLC1A5, HOMER1, ABCA1, ATP5PO, FOXO3, ANKRD10, GGCT, MED1, SUPT16H, MIDN, TRIM33, ILF3, UBN2, PHC1, TCF7L2, AGFG1, ILF2, BAG4, RPS23, RPS11, NUCKS1, EEF1A1, SEC61G, PRKACB, CD63, CHML, PHLPP2, PGAM1, PSMC1, ARID2, PDIA4, TMEM65, PBX1, HCFC1, SREK1, PTBP3, ACTG1, POLR2J, SLC5A3, BANP, FHDC1, FABP5, UQCC5, MRPL51, FDPS, RCOR1, SKIL, UTP18, PDIA6, FAM135A, CLNS1A, CCT7, BRWD1, ZNF90, RIF1, DCTN2, DNAJC17, NDUFS2, ATP11C, PHB2, YTHDF3, CTCF, NDUFB10, TNRC6B, HESX1, KLHL24, LUZP1, PRDX5, RPL35A

Column: pcbi.1007543.s006.xlsx-Set_v-Unnamed_1
Genes (151): SYPL1, TIMM13, CER1, GLMN, SNRPA1, GAL, LGALSL, HP, WASL, PDCD6IP, BBX, LCLAT1, GIGYF1, HAPSTR1, KHK, TUFM, PQBP1, MAFF, APPL1, PPIB, NFXL1, ZNF622, MGA, TRAP1, RBPJ, ACLY, MYL6, ANAPC15, FZD3, SF3A1, POU5F1, TPI1, SHPRH, NLK, PSMC3, LEMD3, CDC27, RICTOR, AAMP, CNTROB, RTKN2, PDS5A, STON2, PKM, ARHGAP5, LONP1, FRYL, AARSD1, GATD3, TUSC2, TUBB6, BPNT2, BEX3, SCAI, ZMYM4, PGAP1, TMEM33, FBXO28, INTS6, XPR1, PUM2, PAPOLG, CDK17, MRPL14, NONO, CHMP2A, MRTO4, MON2, CARS1, RPL10A, INTS11, MYO1C, XPO4, BTBD1, RARRES2, RRP9, NUFIP2, RPL28, KDM5B, ZNF207, ARIH2, SUZ12, KRT8, POLQ, MRPS26, ILK, SYNRG, SELENOI, NECTIN2, ATP13A3, PIN1, NEMP1, C18orf54, MRPL24, MDM4, EBP, BAG1, SPIN1, FAU, TRA2A, TRPM7, LGR4, XIAP, PBRM1, ME1, TMTC3, PPP2R5E, PCF11, MYL9, AP1G1, ARFGEF1, RBMS1, EEF1B2, KLHDC10, SLF2, CANX, IVNS1ABP, IDH3B, NUP50, HRAS, HSP90AA1, YAP1, RPL3, PURB, TXN, PDE9A, PHIP, MBOAT2, ARHGAP21, AMT, TUBB3, FLNA, MTDH, MDFIC, UPP1, UBE2G1, NUP43, TRIR, ATAD2B, GMDS, GNA13, FARSA, PPP1CB, WDR46, PARK7, RPL19, MTR, DNAJC9, ZNF626, OPA3, SOD1

Column: pcbi.1007543.s006.xlsx-Set_vi-Unnamed_1
Genes (230): CNIH1, PFDN4, SYNGAP1, MYBL2, ADI1, CAPZA1, POLR3G, CNDP2, PLEC, ECT2, PMS1, IDH1, MIF, CDC42SE2, XRCC6, SPRED2, CRMP1, MTMR12, KHDC4, RBM10, HLTF, EWSR1, TDG, MAP4K3, ACAP2, MAL2, G2E3, PITPNB, ADCY9, POLR2M, AFDN, DDX42, STARD4, TCF20, EIF2AK4, TRAM1, H3-3B, CLASP2, CTNNB1, ETV6, RCN2, AP2A2, CD24, UBE2E1, GTPBP10, MTCL1, IRAK1, BIRC5, E2F5, GINS1, SLC9A6, MORC2, GSKIP, ATG12, ARPP19, PARPBP, TAF7, LSM14B, CAND1, LBR, SPATA13, CSE1L, PDXK, ZFAND6, TARS1, TMEM106B, DCUN1D1, HAUS6, SSRP1, MYO9B, UBE2W, CDV3, HNRNPK, ZRANB2, SERPINE1, ARHGAP17, ADD3, NUP133, SLC30A9, LRP8, GHITM, CLIC4, SLC30A5, FAR1, HP, PARP8, TMEM170A, BAG5, GSR, ANLN, GAR1, USP44, INF2, C5orf15, RAB6A, CPNE3, CNOT3, GULP1, THNSL1, GOLPH3L, LYPLA1, ZFR, FOXN2, MAGEF1, MACF1, VMA21, FEM1C, NOC2L, MCM3, TEFM, BZW1, AP1S2, PARP1, NFYB, UBR4, TIA1, TTK, UNC13A, GMFB, ATP6V1C1, PCNP, OSBPL8, NOC3L, LEPROTL1, SPAST, CAPZA2, MIGA1, PREPL, MZT1, SRP9, HTT, RBM15B, RAB8B, MED21, ZC3H7B, AFG3L2, ZFP42, NINL, PERP, DENND2B, UBE2D3, CERS6, AP5M1, CDK1, GJA1, ETNK1, EEF2, ZDHHC20, PTGES3, SREK1IP1, PSMD4, PIP4P2, ALPK3, TLN1, TWSG1, ZNF35, UBA6, HBP1, NAMPT, SPCS2, ALG6, EIF3E, CFDP1, GCN1, VKORC1L1, FKTN, COL1A2, FUS, ADISSP, PSAT1, PPIP5K2, SLC3A2, NUP58, COPS2, GFM2, MCM2, NCOR2, DMAC1, PEX2, KIF5C, SPTLC1, ZMYM1, FBXO2, TEX10, CIZ1, CBLL1, ARF4, ERBB2, SUMF1, DCPH1, CCAR2, SRSF11, KLF13, SPTAN1, SLC25A24, TRIM59, HENMT1, EIF4G3, CENPH, HYOU1, TSEN2, RNF2, VMP1, MCM7, GCNT4, ZWILCH, TNIP2, UBE2D1, AKAP17A, RSL24D1, HNRNPUL1, PACSIN3, LSS, ZDHHC6, PRPF6, YJU2, HEATR1, SLC33A1, LASP1, RAB15, DNAAF2, LCK, NOP53, TRMT1L, FLNB, RNASEH1, ADAMTS8, AHNAK, TRIAP1, CTNNBIP1

Column: pcbi.1007543.s008.xlsx-PeakOrthologEnrichment-Unnamed_1
Caption: peak orthologs there was significant enrichment of GO-terms related to proliferation, differentiation, and neurogenesis (**S7 Table**)  Biological processes enriched in the set of orthologs having a peak in both species.(XLSX)  Click here for additional data file
Genes (157): SCAF8, MFAP1, EPC1, PLEKHG3, CDKN1A, ATF4, FIGNL1, TKT, CLIP2, ERBIN, PIK3R3, GPRASP1, ACSL3, KDM4A, PLK2, PHTF1, HLTF, AKAP8L, RSRC2, AMOTL2, ARRDC4, HP, SQSTM1, AARS1, MLH3, BANP, TRA2A, NEFH, IMPACT, BTG2, MIF, IDI1, SEMA6A, MACO1, MTCL2, MAP3K1, PLAU, DNAJB1, COL4A2, ZNF239, ZNF777, AURKB, NFXL1, LANCL2, B3GALT6, BRD2, THBS1, ZMYND11, TRMT1L, BRCA2, CCND1, MYC, SECISBP2, CTCF, IER2, SKA2, HMOX1, RGMA, MAP1A, HSPA1A, SALL4, CDKN2B, DNAJA1, HSPA8, PIK3R1, C7orf25, RNF216, MELK, TLE3, DDX42, ZNF623, GDF11, PPP1R9B, POLR3D, VCP, DNM2, UHRF2, COL18A1, SRSF6, PRICKLE2, BCLAF1, ZSCAN21, KPNA2, SLC3A2, SGK1, TIA1, ME1, CSTF3, HSPA5, HSPA1B, MKRN1, WDR1, HERPUD1, PPM1B, ZDHHC20, KMT5B, ADM, JUN, LRPAP1, GPRC5B, PSPC1, BCL9L, KDM2A, JDP2, NFX1, HMGCR, HYOU1, CCT2, MTHFD2, HSPH1, ZSCAN10, POR, SMARCAL1, NUMA1, HEXIM1, COL1A2, SUPT16H, MAT2A, FLNA, PLCL2, EXOG, STX16, PCF11, MCL1, KIAA0232, PPP1R10, CNOT12, GTF2A1, DNMT3B, PCK2, DARS2, HSD17B7, UBC, GRSF1, KCTD18, CD248, NEFL, ZFP28, INTS6, BRD1, PRKCA, PCYT1B, EIF4H, GXYLT1, LDLR, SLC30A1, SRSF5, MAFG, TRAF3, ZBTB1, DYNLL2, TUFM, PCDH18, THRAP3, DGCR8, TXNIP, SPATS2L
